Paper: PMC8013442
Gene lists read by software from the paper's tables and supplementary files (Rummagene). Names were converted to human gene symbols, whatever the organism studied; row order is not kept.

Column: PTR-35-2651-s009.doc-0-Target_name
Genes (5): ACE2, IL6, MAPK3, TNF, TP53

Column: PTR-35-2651-s003.doc-0-Gene
Genes (17): BCL2, CXCL10, ICAM1, IFNG, IL10, IL2, IL4, IL6, IRF1, MAPK1, MCL1, PIK3CG, PTGS2, STAT1, TGFB1, TNF, TP53

Column: PTR-35-2651-s003.doc-0-Gene_1
Genes (16): ACE2, CASP3, CASP8, CRP, CXCL11, CXCL2, DPP4, FOS, HMOX1, HSPB1, MAPK3, MCL1, PPARG, PTGS1, RELA, SERPINE1

Column: PTR-35-2651-s006.doc-0-Target_name
Genes (43): ACE2, BAX, BCL2, CASP3, CASP8, CAT, CD40LG, CDK4, CRP, CXCL10, CXCL11, CXCL2, DPP4, F10, FOS, GOT1, HMOX1, HSPB1, ICAM1, IFNG, IL10, IL2, IL4, IL6, IRF1, MAPK1, MAPK3, MCL1, NOS3, PARP1, PIK3CG, PPARG, PRKCA, PTGS1, PTGS2, RB1, RELA, SERPINE1, SOD1, STAT1, TGFB1, TNF, TP53

Column: PTR-35-2651-s004.doc-0-Target
Genes (15): CASP3, CDK4, DPP4, HMOX1, IL10, IL6, MAPK1, PIK3CG, PPARG, PTGS1, PTGS2, RB1, RELA, TNF, TP53

Column: PTR-35-2651-s004.doc-0-Target_1
Genes (15): BAX, BCL2, CASP8, CD40LG, F10, FOS, ICAM1, IFNG, IL2, IL4, MCL1, NOS3, PRKCA, SOD1, STAT1

Column: PTR-35-2651-s004.doc-0-Target_2
Genes (13): ACE2, CAT, CRP, CXCL10, CXCL11, CXCL2, GOT1, HSPB1, IRF1, MAPK3, PARP1, SERPINE1, TGFB1
